Paper: PMC10953268
Gene lists read by software from the paper's tables and supplementary files (Rummagene). Names were converted to human gene symbols, whatever the organism studied; row order is not kept.

Column: 13578_2024_Article_1214.nxml-Table_1-Gene; 13578_2024_1214_MOESM1_ESM.docx-2-Supplementary_Table_S3_Characteristics_of_SNPs_extracted_from_exposure_GWAS_statistical_summary_data_associated_with_glucose-lowering_drug_target; 13578_2024_1214_MOESM1_ESM.docx-3-Supplementary_Table_S4_Positive_control_analysis_of_SNPs_involved_in_two-sample_Mendelian_rondomization_analyses_and_body_mass_index; 13578_2024_1214_MOESM1_ESM.docx-4-Supplementary_Table_S5_Positive_control_analysis_of_SNPs_involved_in_two-sample_Mendelian_rondomization_analyses_and_glucose_measurement; 13578_2024_1214_MOESM1_ESM.docx-5-Supplementary_Table_S6_Positive_control_analysis_of_SNPs_involved_in_two-sample_Mendelian_rondomization_analyses_and_type_2_diabetes; and 2 more
Genes (8): DPP4, ETFDH, GLP1R, GPD2, INSR, PPARG, PRKAB1, SLC5A2

Column: 13578_2024_Article_1214.nxml-Table_2-Gene; 13578_2024_1214_MOESM1_ESM.docx-16-Supplementary_Table_S17_The_mediation_effects_of_glucose_measurement_on_glucose-lowering_drug_target_and_risks_of_gastrointestinal_cancer; 13578_2024_1214_MOESM1_ESM.docx-17-Supplementary_Table_S18_The_mediation_effects_of_type_2_diabetes_on_glucose-lowering_drug_target_and_risks_of_gastrointestinal_cancer; 13578_2024_1214_MOESM1_ESM.docx-18-Supplementary_Table_S19_Colocalization_analyses_of_glucose-lowering_drug_targets_and_gastrointestinal_cancer_risks_1
Genes (6): DPP4, GLP1R, GPD2, PPARG, PRKAB1, SLC5A2

Column: 13578_2024_1214_MOESM1_ESM.docx-0-Supplementary_Table_S1_Information_of_glucose-lowering_durg_target_utilized_for_selection_of_instrumental_variables_2
Genes (8): ABCC8, DPP4, ETFDH, GPD2, INSR, KCNJ11, PRKAB1, SLC5A2

Column: 13578_2024_1214_MOESM1_ESM.docx-0-Supplementary_Table_S1_Information_of_glucose-lowering_durg_target_utilized_for_selection_of_instrumental_variables_4; 13578_2024_1214_MOESM1_ESM.docx-6-Supplementary_Table_S7_Positive_control_analysis_of_eQTLs_involved_in_summary-data-based_Mendelian_randomization_analyses_and_body_mass_index; 13578_2024_1214_MOESM1_ESM.docx-7-Supplementary_Table_S8_Positive_control_analysis_of_eQTLs_involved_in_summary-data-based_Mendelian_randomization_analyses_and_glucose_measurement; 13578_2024_1214_MOESM1_ESM.docx-8-Supplementary_Table_S9_Positive_control_analysis_of_eQTLs_involved_in_summary-data-based_Mendelian_randomization_analyses_and_type_2_diabetes
Genes (10): ABCC8, DPP4, ETFDH, GLP1R, GPD2, INSR, KCNJ11, PPARG, PRKAB1, SLC5A2

Column: 13578_2024_1214_MOESM1_ESM.docx-9-Supplementary_Table_S10_SMR_results_of_glucose-lowering_drug_target_and_anal_carcinoma; 13578_2024_1214_MOESM1_ESM.docx-10-Supplementary_Table_S11_SMR_results_of_glucose-lowering_drug_target_and_cardia_cancer; 13578_2024_1214_MOESM1_ESM.docx-11-Supplementary_Table_S12_SMR_results_of_glucose-lowering_drug_target_and_gastric_cancer; 13578_2024_1214_MOESM1_ESM.docx-12-Supplementary_Table_S13_SMR_results_of_glucose-lowering_drug_target_and_hepatocellular_carcinoma; 13578_2024_1214_MOESM1_ESM.docx-13-Supplementary_Table_S14_SMR_results_of_glucose-lowering_drug_target_and_intrahepatic_cholangiocarcinoma; and 2 more
Genes (9): ABCC8, DPP4, ETFDH, GLP1R, INSR, KCNJ11, PPARG, PRKAB1, SLC5A2
